Source: Rummagene, which extracts columns of genes from supplementary tables. Genes are given as human symbols even where the study used another organism, and not in the table's order.

Genes (30): RASL11B LARP4 SLC71A2 MLC1 DYNC1I2 RILPL2 ITGB1 PURB NHERF1 ABHD17A SPECC1L ITGAV CTNNA1 ALDH1L2 NOXO1 HIGD1B CCK C20orf173 CRELD2 PARP10 PTRHD1 RAB5A PASD1 PKD1L3 PIGP GDPD1 ALCAM SLC7A13 SIRAL1 ZBTB37
Column: Table_1.xlsx-Supp_5-Supplementary_table_5_Genes_that_were_dysregulated_life-longly_upon_developmental_exposure_to_fluoxetine_in_the_unstressed_condition
Caption: of the adult samples (Hyp or Tel). This was performed separately for unstressed ( **Supplementary Tables 1**)  Click here for additional data file

Genes (77): BMAL1 EPHX1 DNAJC4 F10 TPMT OSR1 KDM1A CDV3 AIMP1 HSPD1 TRIT1 IFRD1 CARF AAMP ZHX3 SERPINB8 C9orf72 SRRT LCN12 ABCA7 P3H3 DIXDC1 WDR76 MRPL57 BATF2 SFPQ NME1 UQCC1 TIMM50 CBR3 SELENOW LONRF1 SDHAF4 NDUFAF4 CRISP1 PTGES2 HSPE1 FMNL2 ERF ERCC6 RPIA MT-ATP6 SLC7A13 ATP2A3 HCCS RABEP2 HSF2 TUT7 TSPO2 GYG1 TIPARP SLC22A8 SMU1 RAD54L2 BHLHE41 PAQR7 OSGIN2 SURF1 UBXN6 CHCHD4 ECSIT NEIL1 CAB39 HSD11B2 FAM43B TOMM40 PPP1R1C KCNJ5 FAM107B IGSF9B FASTKD4 BMAL2 GRN GUCY1A2 MYLIP CIART PASD1
Column: Table_1.xlsx-Supp_6-Supplementary_table_6_Genes_that_were_dysregulated_life-longly_upon_developmental_exposure_to_fluoxetine_in_the_stressed_condition
Caption: of the adult samples (Hyp or Tel). This was performed separately for unstressed ( **Supplementary Tables 1**)  Click here for additional data file

Genes (22): PML NPC1 GCK SIRT3 NFE2L2 SREBF2 RICTOR NR3C1 ABCA1 SCAP PPARD MAT1A STAT3 SIRT1 PPARGC1A CLOCK NCOA1 NR0B2 SREBF1 CPT1C DERL1 CCL4
Column: fendo-13-847322.nxml--Upstream_regulator
Caption: was extracted from the Gene Ontology database using Homo sapiens GO: biological process annotations. **Table 3**  Life-long dysregulation of genes involved in epigenetics following developmental exposure to fluoxetineHomo sapiensHDAC4HDAC5KAT2AKAT2BACTR1AADARB1ADARB2ATF2DNMT3AFOSBHDAC8MECP2FP565260.4HCN1

Paper: PMC9097470
